Gene lists read by software from the paper's tables and supplementary files (Rummagene). Names were converted to human gene symbols, whatever the organism studied; row order is not kept.

Genes (137): SAFB2, DNAJB1, THSD4, SMARCC1, SPAG9, SPTLC3, CUX1, CBFA2T3, MKRN1, SNTB2, CDK6, ZKSCAN5, RBM39, PPP1CB, BCL9L, RUNX1, LEF1, GATA3, ZFAND3, ATP5F1B, RCSD1, RANBP3, MYDGF, MSMP, KDM2A, RPRD1A, DCAF15, VAV2, AFF1, TF, PIEZO1, ATF7IP, PPP2CA, HERPUD1, GFM1, SEMA6C, PCBD2, TTC6, TAF15, KLK3, SSBP2, YAP1, UNK, EP400, S100A9, CSF2RA, ASCC1, CTNNB1, SLC16A14, WDR37, ZFTA, KPNA1, CLTC, NSD1, CCDC6, WASL, IGH, SETD2, NDRG1, NUP98, BRD9, CD44, BCR, MBNL1, ADIPOR2, PDGFB, PAX5, NCOA4, ZNF430, JAK2, MED13L, EBF1, ZCCHC7, AIMP2, NEMF, FGFR3, MYH10, PWP1, KMT2A, ABR, DOC2B, MLLT10, PAX7, SS18, MEX3D, RABGAP1L, BLTP2, EML4, TRIOBP, SEC22B, TSG101, PICK1, ASPSCR1, SSR1, FUS, COL3A1, ITGB6, ERBB2, THBS1, CREBBP, OPCML, ZC3HAV1, UBXN4, JARID2, CLK1, ZC3H4, PTEN, SMARCA2, PLEKHA5, LMX1B, MTF1, MSH6, RPS6KB1, EP300, HEY1, RBM28, ASCC3, SUCO, ARID1B, MFF, TM7SF3, GSN, PML, MEF2D, NPTN, DDX3X, ETV6, TRIO, MEGF10, KAT6A, ITSN2, PTK2, TCF3, EWSR1, PAX3, POFUT3, TMPRSS2
Column: 41467_2023_41655_MOESM15_ESM.xlsx-Figure_9a-Unnamed_1
Caption: Source Data

Genes (149): CCDC12, ALK, RUNX1T1, AUTS2, BRAF, PDGFRB, MIPOL1, TACC3, EIF2AK1, CEP72, TYK2, MAMLD1, COL27A1, NTRK1, ABL1, ABL2, POLR2I, ESRRA, MEIS2, TOP6BL, ZNF500, CLU, NOL4L, PSMF1, MRAS, ZNF346, PHACTR3, SKAP1, RGP1, PBX1, SF3A3, SAFB, NSD1, RAD51B, CDKL1, ZNF521, ZNF384, SSX1, ETV1, LRRC49, ZCCHC7, ERBB4, GRIK2, SMO, NTRK3, SLC39A6, MLLT10, B4GALNT2, HOXD13, BZW1, YWHAB, CUX2, PRKACA, HNRNPUL1, PPP1R1B, KRT13, ADCY3, KRT4, ZNF276, KLK2, R3HDM1, KANK1, CRTC2, MLLT1, IFT38, RBFOX2, ERG, DGCR2, NCOA2, CCDC63, ATG10, EPS15, VWA3B, SFSWAP, MICU1, METRNL, GAB2, GLIS2, RELA, RARA, BCAS3, FOXP1, TAF3, KDM5A, CRLF2, MAP4, RUNX1, VPS13D, TPR, DLG2, FSIP1, CBL, NUTM1, GTF3C5, ATP23, FOXJ2, POLR2F, CDKN2A, ZNF333, PRRT4, DGKH, DAZAP1, QKI, PAX5, CBFA2T3, PICALM, TERT, BCL9, ULK4, FOXO1, DCTN6, AFDN, MLF1, PPIL3, ETV6, GMPS, FLI1, ALB, SLC25A23, CDKL3, TFE3, PITPNC1, RBMS1, COL23A1, ELN, VMP1, FARS2, DUXA, ETV4, WT1, NCOA5, FBXO11, TAF8, NUP210, SS18, DNM2, SP110, USP43, SYNCRIP, ZCRB1, PDHX, HLF, JAK2, ADAM2, CSF1R, RPL11, NTM, RET, PSMA7
Column: 41467_2023_41655_MOESM15_ESM.xlsx-Figure_9a-Unnamed_2
Caption: Source Data

Paper: PMC10539325
